Source: Rummagene, which extracts columns of genes from supplementary tables. Genes are given as human symbols even where the study used another organism, and not in the table's order.

Genes (55): ACKR3 ADAM10 AK5 B3GNT2 C4A CALR CHRNA7 CYP1B1 DHRS3 DUOX2 ELAPOR1 EMILIN2 ENDOD1 ENO3 ETV5 EZR FGF8 FNBP1 GNG7 GRIN1 HDC HECTD2 HK2 IFIT5 KCNJ5 KCTD12 KIF5C LINGO1 LMF2 LONRF2 MAST4 MPZ NCAN NMUR1 NR5A1 NR5A2 PFKFB3 PPA1 RSF1 SCN1B SFI1 SLC27A2 SLC43A2 SLITRK3 SOX4 SPOCK1 SSTR2 ST3GAL1 ST8SIA3 SYT4 TAF15 TENT5A TNIK TNS1 UMPS
Column: DataSheet_1.xlsx-DEGs-Gene_Symbol
Caption: BatchPrimer3 online tool (https://probes.pw.usda.gov/batchprimer3/). Primers are listed with their respective sequence and citation in **Supplementary Table 1**  Click here for additional data file

Paper: PMC8964956
